Paper: PMC6925326
Gene lists read by software from the paper's tables and supplementary files (Rummagene). Names were converted to human gene symbols, whatever the organism studied; row order is not kept.

Column: v1.xml-Table_2-Module
Genes (26): SLC25A1 SERPIND1 KLHL22 TSSK2 GSC2 SLC7A4 DGCR8 TRMT2A TANGO2 RTL10 CLTCL1 ARVCF RTN4R DGCR2 LZTR1 MED15 P2RX6 HIRA SNAP29 COMT SCARF2 C22orf39 DGCR6L THAP7 TXNRD2 ZDHHC8
